Gene lists read by software from the paper's tables and supplementary files (Rummagene). Names were converted to human gene symbols, whatever the organism studied; row order is not kept.

Genes (19): B3GAT1, CCR4, CCR6, CCR7, CD14, CD19, CD27, CD28, CD38, CD4, CEACAM8, CXCR3, CXCR5, IL3RA, IL7R, KLRB1, NCAM1, PTGDR2, PTPRC
Column: CYTO-99-446.nxml--Fluidigm_MDIPA_panel

Genes (23): B3GAT1, C5AR1, CCR6, CCR7, CD14, CD19, CD27, CD33, CD38, CD4, CD69, CD8A, CEACAM8, CXCR5, ICOS, IL3RA, IL7R, NCAM1, PTPRC, SELL, SIGLEC1, TFRC, THBD
Column: CYTO-99-446.nxml--Unnamed_4

Genes (23): CCR4, CD40, CD5, CD80, CD86, CXCR3, DPP4, ENTPD1, FAS, FCGR1A, HAVCR2, ICAM1, ITGB1, ITGB3, KLRB1, KLRC1, KLRC2, LAG3, MME, NT5E, SIGLEC1, TIGIT, TNFRSF4
Column: CYTO-99-446.nxml--Unnamed_8

Paper: PMC8013522
